Gene lists read by software from the paper's tables and supplementary files (Rummagene). Names were converted to human gene symbols, whatever the organism studied; row order is not kept.

Genes (27): B3GAT1 CD14 CD19 CD2 CD226 CD33 CD38 CD4 CD69 CD8A CD96 CXCR6 KIR2DL1 KIR2DL3 KIR2DS2 KIR2DS4 KIR3DL1 KLRC1 KLRC2 KLRD1 KLRK1 LILRB1 NCAM1 NCR3 SELL SLAMF6 TIGIT
Column: Table_1.DOCX-0-NK_Panel
Caption: via negative selection (Miltenyi, cat. 130-092-657) and stained with the NK cell antibody panel (**Supplementary Table S1**)  Click here for additional data file

Paper: PMC7194113
